Paper: PMC13683869
Source: Rummagene, which extracts columns of genes from supplementary tables. Genes are given as human symbols even where the study used another organism, and not in the table's order.

Column: mmc7.xlsx-Supplementary_table_6-Gene
Genes (11): MT-ATP6, MT-CO1, MT-CO2, MT-CYB, MT-ND1, MT-ND2, MT-ND3, MT-ND4, MT-ND4L, MT-ND5, MT-ND6
